Source: Rummagene, which extracts columns of genes from supplementary tables. Genes are given as human symbols even where the study used another organism, and not in the table's order.

Genes (35): CYP27A1, ANG, ARX, COMT, CNR1, NPC1, COQ8A, ATP7B, TTBK2, ATCAY, TIMM8A, CCK, ALDH5A1, ATP8A2, CIZ1, AFG3L2, HEXA, BST1, ATP6AP2, CA8, GRIN2A, ADCY5, ANO10, CBS, CCKAR, ATP2B3, PLP1, BDNF, ANO3, BCAP31, DCTN1, APP, ATP1A3, CRY1, STUB1
Column: Supplementary_file_1.DOCX-0-ACTB

Genes (35): GAK, GCH1, DNAJC6, DGKQ, SLC19A3, KCNA1, FMR1, GRM1, MECP2, EIF4G1, NPC2, EEF2, FOXG1, DNMT1, FGF14, SLC2A1, GNAL, GRN, GBA2, SPG11, FTL, GBA1, FTH1, GJB1, CP, GDNF, OPA3, DARS2, DRD3, GRID2, FA2H, DNAJC13, POLG, FBXO7, ITPR1
Column: Supplementary_file_1.DOCX-0-TAF1

Genes (35): LAMP2, PIK3CD, KCND3, SACS, PLEKHG4, NUBPL, LRRK2, PLA2G6, MAOA, SERAC1, IREB2, MAPT, PINK1, KCNC3, PDYN, PRKCG, C19orf12, GLB1, SGCE, PARL, NR4A2, LTF, PRKRA, PEX2, ZNF592, CACNA1A, PRKN, PRKAG2, NEFM, GIGYF2, MTHFR, WDR45, SLC30A10, VLDLR, MTR
Column: Supplementary_file_1.DOCX-0-PANK2

Genes (34): TGM6, MTRR, TOR1A, SMPD1, ATM, TH, SV2C, TEF, TDP1, SRD5A3, PRRT2, SETX, SPTBN2, TRPM2, RAB29, THAP1, SNCA, UCHL1, VPS35, TPP1, ATN1, SPR, ATP13A2, PSEN2, SYNE1, SYT14, TUBB4A, VPS13A, PSEN1, SLC1A3, TFRC, HTRA2, SYNJ1, SLC6A4
Column: Supplementary_file_1.DOCX-0-SLC6A3

Paper: PMC13759380
